Paper: PMC13509347
Source: Rummagene, which extracts columns of genes from supplementary tables. Genes are given as human symbols even where the study used another organism, and not in the table's order.

Column: v1.xml-Table_15-Cluster
Genes (6): C2 C3 C5 C7 C6 C4A
